Paper: PMC7914547
Source: Rummagene, which extracts columns of genes from supplementary tables. Genes are given as human symbols even where the study used another organism, and not in the table's order.

Column: ijms-22-01681.nxml--Family
Caption: that could explain the clinical phenotype in 16 ACHM patients (from 13 unrelated families) (**Table 2**)  Genetic findings in the achromatopsia patientsCNGA3CNGB3GNAT2PDE6CCNGB3 ?n.d.
Genes (10): F8 F3 F9 ATP5PF F7 F11 F5 F12 F2 F10
